Gene lists read by software from the paper's tables and supplementary files (Rummagene). Names were converted to human gene symbols, whatever the organism studied; row order is not kept.

Genes (1871): GPRC5C, TAS2R31, SLC3A1, TM2D3, ZNF100, H1-5, UBA6, GLRX3, ELP2, DPPA5, GRAMD2B, H4C3, AP5Z1, MC5R, RASA1, CDC25B, SEC23IP, RPS25, DBX1, IFNA16, CASQ2, HRG, GLOD4, CCL23, POLA1, EMP3, IL22, CGB1, MRPS31, COMT, HELQ, CHD4, EIF3K, GGA1, ABHD5, AMN, SOAT2, POLR2B, KRT31, RIT2, APOBEC2, OR5P2, HLA-DRB5, EIF1AY, TBX10, TMEM42, ATG12, OIT3, CLPB, TSPAN2, SERPINB10, FGF12, TMPRSS6, ESS2, ZSWIM2, HS3ST5, TBC1D32, CHRNA9, HNRNPUL1, APOE, IMPDH2, GGTLC1, IQSEC1, MSH3, CCT5, TAGLN2, STAB2, XRCC1, EXOG, KRT39, MED31, CPT1B, GNG10, C1RL, C9, ATXN3, KRTAP5-3, PRPF31, RBPJ, BUB1B-PAK6, GZMB, RTP4, GIT2, TAF15, OR52K2, OR51A2, MRPL2, KRTAP5-8, RSRC2, TMEM278, HYPK, LSP1, IQSEC2, CHD3, ATP6V1B1, ZNF772, DHCR24, BLOC1S2, KRTAP5-9, MUTYH, ANKRD30BL, ZNF423, HEMGN, STX4, CRLF3, GPATCH8, GALT, MT1G, RRP15, SNRPD1, PDCL2, CELA3A, GSPT1, LILRB2, XCL2, AMBP, ARL1, CACNG2, SCAMP2, ERCC4, OR10S1, CAPS2, RARS1, CHPF, PCED1A, TYW1, STARD5, FZD8, HSF4, DRG1, RADX, SDR9C7, TRIM64C, MED25, SMDT1, ZC3H3, SP110, SPOUT1, KIT, PDE1B, NAA60, ADPRHL1, VN1R2, SULT1A2, ADCYAP1, SYT11, TRPV4, CEACAM1, NRG1, OR5AC2, RNASEH2A, CCDC78, OR4M2, TUSC1, ENDOU, OR8B3, SSR3, IGHMBP2, MYF5, RNASE8, ZNF90, ADH7, GCFC2, CIBAR2, RBMXL2, KRT17, SRL, OR4K2, AMPD2, MOCS3, MYL1, ACTL9, HAVCR1, OR10H2, DAOA, EPX, INO80C, NUP88, OR1C1, SRSF3, CHAC2, CA1, CDKN2A, NME6, ACOT12, OR2AE1, OPCML, OR1J1, CHURC1-FNTB, MORF4L1, SLAMF1, ARRDC2, CCDC180, SUCLG1, ADAMDEC1, OR7A10, BSG, CHMP4A, ABHD11, H2AC6, TNFSF8, TMCC2, SLC16A2, EEF2KMT, ATXN7L1, PHC2, POLB, C18orf21, ZNF486, UMPS, OR10A6, TM4SF20, CYB5B, NIP7, KRT18, GHRHR, SELENOH, MLF1, IL12RB1, SACM1L, CRABP2, PDE1A, HNRNPCL4, TECPR2, RETN, CALR, HIBCH, TRIM23, ITGB4, ZNF8, ODAD2, MYL2, CCDC40, TMEM179B, PMS2, RIGI, ABCA2, DDX21, FAM209A, CCNH, PSG5, FRMPD2, FRMD1, PCNP, IL25, ZNF831, MCFD2, TXN2, EPCIP, MYOCD, PSMD6, MED9, PBOV1, TPD52L3, ISG15, CEACAM7, LRIG2, CDC50A, RACK1, SSR4, OR2AG1, MAML3, PSMC1, NUDT21, ZNF185, ATP5ME, TK1, FAM90A1, LVRN, PRAME, H1-8, CNTNAP1, CHI3L2, RASA4, KRTAP5-5, MRPL57, OR8U3, BSPH1, KRT74, ARHGAP32, PACC1, OR52H1, REM2, MYL4, GEMIN2, STAM, NTS, FBL, RPS6KA1, PRP4K, NMT1, ARFIP2, MMP12, UGP2, PROSER3, H3C3, GBA1, INSC, NEK8, RPL13A, RPL3L, SLC25A2, PTRH1, GUCA2B, DMC1, CES5A, NEDD4, CETN1, TNPO1, CEP76, SPNS3, SREBF1, PSMF1, GAS2L2, CATSPER1, MED19, CDO1, PPME1, SNAI1, SDE2, WNT8B, ACTMAP, SPDYC, KDSR, IGSF11, TP63, PIP4K2C, TARS1, ASPDH, SOX6, FAM13A, EIF2D, OOSP2, B4GALNT2, TMC3, TRIM6-TRIM34, NFATC1, PHLDA1, THOC6, MRO, NECTIN4, FGD6, RALGDS, RITA1, ASTL, SNAI3, CFAP61, OR4C3, TJP3, NCF2, EZR, AWAT1, OR10H5, SPX, PSMB7, TRIT1, NGFR, ZMPSTE24, DAZAP2, KRTAP3-3, BARHL2, TPTE, GPR32, CCKAR, HTR3E, MYOC, NXNL1, TUBA3C, ARL13B, XRCC2, UFL1, GARIN1B, ABCC4, KCNIP3, SLC25A32, TMEM156, OARD1, CCT4, LRIT2, FN3KRP, OPN1LW, KRTAP4-12, PGD, AASDHPPT, SPTLC1, NIFK, GABRR2, GNAI3, TDRD9, PTCHD3, OR4F15, STPG2, BAGE, MOCS1, DYNC2LI1, CYP2A6, LNX1, DNAH3, CYP2R1, CXorf65, OR6K6, TNNC2, TUBB8, CFAP95, CDKL1, ZNF681, NTPCR, RBM19, NPIPB8, ANGPTL3, ADGRE2, GUCA2A, PCDHA4, RPS3A, DDX49, CMTM3, CXCL5, PPAT, INHBC, CLCA2, KANK2, RETSAT, CST7, RGS4, AADACL3, RGS10, CLEC1A, OR8A1, MND1, CIMIP5, IL17RC, NOC3L, CTRL, SNCG, DDA1, ALOXE3, HGF, MBL2, TNFSF15, DNALI1, SLC25A4, KRTAP4-6, ITGA10, RRP1, AMBN, CHMP1B, ZNF91, HAS1, MZT1, C18orf54, POLD1, SNAPC1, TBCB, SGK2, RUVBL1, CDH26, CFAP418, PSAP, GGA3, CENPX, LENG1, TAPBPL, CMC1, SIRPB1, BICD1, WNT3A, MFAP1, MSH2, TCF7, COL21A1, DAB1, CHM, PLBD2, CH25H, KCNH1, TMEM170B, DCD, GRIN3A, PODN, TFAP2A, KRTAP4-7, CFI, KLHL7, FERD3L, APOL2, POMP, MST1, CSMD3, NOL10, MRPS18A, MATN1, RPL36, KRT33A, CBX8, RDH11, GINS1, OR10G4, DARS1, TTLL2, RPL7, TAF9B, EIF2B2, ZNF107, POLR2J, FCGR3B, WASHC2C, NKX2-1, ZNF141, WDR77, FMN2, TGFB1I1, COMMD8, KRTAP1-3, NUDT9, COPE, PPP1R7, BTD, CER1, DMKN, ADAM9, TOX4, TMEM81, OR2A5, LSM8, EVI5L, HRC, TCIRG1, PROZ, NRAP, ATRIP, RLN1, OR51G1, TEX29, MED11, CD48, XAB2, MED8, CST6, CHCHD5, OOEP, UNC93A, GALNT7, MRPL15, ACSBG1, GDPD1, ZNF467, MMP9, U2AF1, KRT8, CCDC8, OR6V1, SLC25A46, FGA, MAFA, LILRB4, RPL5, ASH2L, C6orf118, PEX13, FXYD2, COMMD6, EPHX4, PAK1IP1, HMX3, TEX10, PRSS38, RPL39, CKS2, OR8B2, KIF6, MAD2L1, SMC5, TFB1M, ACVR2A, GRAMD1B, ZNHIT6, PLA2G1B, VPREB3, ADAM30, OASL, TMEM161A, TYROBP, PRRG2, PADI1, MIF, S100A7, CPA6, CCDC14, METTL2A, ICA1L, CCDC12, NR1I2, PPAN-P2RY11, SPATA4, SCGB1C2, PF4V1, AVPR2, CHRNB2, OR5B3, LYNX1, IFNA5, ODAM, HMGB4, ITIH3, KRTCAP2, OS9, CENPK, HSBP1, CD40, UBAC2, IFNA2, PSD3, PEX6, OPN1SW, LRP12, GPR119, POLR2J3, CACNA1S, ANP32D, EREG, RAB13, MGST2, CAVIN4, MRPL58, C1QTNF5, COL4A6, ZWINT, SAMSN1, NUDT16L1, DBR1, GALNT1, CD244, FAM209B, MBIP, WBP2NL, IMP4, AAMP, LGALS9B, CFP, GCNT2, GUCY2C, OR6N2, MPHOSPH6, RNASEH1, TM2D2, ARFGAP1, LMNTD1, PM20D1, KRT37, TDRP, OR5A2, BAIAP2, IFT38, URM1, H4C6, WFDC6, OR1K1, AWAT2, LAG3, CTRB1, PUM2, TMEM82, PGM2, ADAM2, ADA2, KARS1, MRPL30, FAH, PDE5A, ULBP1, STK32C, SPDYA, NMBR, NOL6, DEGS1, CLCC1, PHAX, POLR3F, PTPRQ, PLAUR, LCMT1, COIL, MACF1, LIPH, EFCAB11, KRTAP2-3, IFNAR1, EPSTI1, GTPBP8, RPP38, ISL2, MRPL16, UPK1B, CEP126, OR2T4, SAMM50, UBA3, PTGDS, TPSG1, PTPRH, IFNA21, STOML2, OSBP2, NOX4, SRP19, MIF4GD, DCK, SNX32, NOA1, LDHAL6B, PANK2, CHRNB1, KRTAP4-2, LRPAP1, CNKSR1, UCMA, RPS4X, PSMC5, INTS7, RHBG, APOL3, CXCR5, C8B, GH1, MRPL18, FKBP7, ARCN1, RTRAF, CPLX4, TAF2, MTNAP1, APOBEC3H, RXYLT1, GLB1L, GLRX2, BICD2, FCGBP, FFAR3, DDX5, ABCC11, R3HDML, MRPS10, APIP, CLCA1, ADHFE1, OR5H6, PRTN3, C3orf18, NIBAN3, EPDR1, NVL, SF3B2, PPP1R8, PRPSAP2, GNGT1, TOMM7, NELL2, CCNB2, SERPINA9, CFHR3, FCRL6, ALKBH4, AIPL1, ZNF57, CYP4A22, PGR, CISD2, AURKC, DAD1, PNLIP, AZIN2, RLN2, CHIT1, EFL1, ZNF888, LACC1, RIPK3, CDA, HLA-DQB1, SMIM21, SNX33, GPR37L1, UQCC1, C19orf53, PCDHGB6, NDUFA3, HMCN2, XRCC5, CLEC3B, TEFM, ATP6V1E1, GADD45G, GMPR2, C1orf226, MAP3K7CL, PIGK, COL9A1, F7, PTPDC1, PDCL3, KRTAP17-1, FAM229B, KLF7, EPHA7, LYPD5, TRAK1, PHB2, OR2F2, FANCF, NDUFB4, CD247, OR4Q3, SCGB1D1, OR14A16, CYP3A43, SOX5, PNPLA6, TRIM64, H2AC4, SLC6A18, ZNF735, RPL10L, SPRYD3, RPS24, BCKDHA, RCHY1, EHHADH, UTP6, KRT38, AZGP1, PCNX3, GPR84, PDZK1IP1, LYRM2, ITPRIP, ARPC2, MBD4, NADSYN1, ZNF680, S100A5, OR1B1, VPS35, CCDC87, CNTN3, KITLG, RIT1, KCNG2, KRTAP10-1, FASTKD3, HDGF, KRTAP11-1, TM4SF18, CLDN8, RAB6D, CEP290, DLEU7, BCO2, GLO1, AP4B1, CCDC167, BDNF, C12orf57, ETV7, KRT77, MFAP4, PGK1, RAD51C, LYZL1, SORD, ECI1, SPDYE3, RHOT1, POU5F1B, LRRC31, NR4A2, RBM22, HERPUD1, PRDX5, XPC, ZNF273, UTP3, RPS28, RASSF3, OR10T2, MTUS2, ACOT13, TTC21B, EBI3, NUDC, DPH3, SYT15, MRPL51, NAXE, OR10A5, ACOT8, CCDC191, PDCD2L, TYW3, PSMC3, ATOH1, FFAR1, HNRNPA1L2, SPMIP6, PCDHB6, HSD17B7, QRSL1, GRIA2, TRAIP, ZNF551, H1-6, DCTN6, MEOX2, CPED1, CFAP96, PWP1, POFUT1, COG4, FGFR4, PSMB5, CRB2, PRPS1L1, STKLD1, PCYT1B, RHCE, PLA2G4F, FAM216A, PNPLA8, ALDH8A1, NFASC, MUCL1, APOBEC1, CYB561D2, BRF1, SIKE1, CHCHD3, RPS27L, NBPF10, XBP1, SRP72, TSLIG2, FZD7, UEVLD, CYB5A, POM121L12, SPINK7, HIF3A, DNAJB1, DHRS4, SCGB2B2, PREPL, PLEKHN1, ARHGEF10L, USP17L7, METTL21C, KRT81, ACP5, PSG7, DCAF13, PRSS16, ARL14EPL, VWC2, SRPK2, SEC22C, CYB561A3, SAMD12, PLG, NDUFA2, LMF1, RNASE2, DOLK, DCTPP1, DEFB110, LOXHD1, LARS1, SNRPD2, TSPAN15, SPACA3, MPC1, CTSW, APTX, PGC, FAIM2, KSR2, RYR1, LAMTOR2, VTCN1, USP6NL, GFRA4, ZSCAN5B, OTOA, LRCH4, TSPAN31, NUDT1, AGTRAP, UFD1, OR9G9, IL17A, C12orf71, BTNL3, C5orf22, OR4N4, NEFM, ENGASE, GALK2, OR2T1, IKZF3, IGSF1, OR6C74, CFH, SWAP70, HNRNPCL3, GFM2, TMEM255A, CD180, GRIA1, MASP1, TAS2R42, LBP, HUS1, LAIR2, MTMR6, TAS2R10, LGALS9C, KRT72, MAP1LC3C, NET1, TMED6, LYPLAL1, RHO, PLPP2, OR2T27, GGTLC2, NEIL3, TNFAIP6, MPZL2, TTC9C, PPIAL4G, TPI1, IL2RA, LRRC18, PDHA2, PTCH1, WFDC13, CST2, ZNF701, H2BC11, SIMC1, OR5L2, LYPD2, ABHD12, OR51B6, PCDHA5, APOBEC3B, TCN2, CHRDL2, SLURP1, VPS26A, CLPS, PGAP3, CCDC107, MYRF, TMEM247, TSPAN16, TSHB, WARS2, TRIM67, CD163L1, NANP, NPVF, CRTAM, RAD51AP2, SNTG1, EEF2, IZUMO3, SIX4, UBE2K, PYROXD1, PPID, KLC4, CD44, YKT6, IGSF5, FYN, ARMC12, TRAPPC6A, AGMO, ECH1, H2BC12, MYL7, SOFU1, PCYOX1, C1orf52, ATP5F1A, ABHD10, FGFBP2, EIF1AX, ST13, CD5L, TIPRL, PPIH, CRNKL1, ZNF587, GPR156, GAP43, SOX30, MRPL40, YJU2, KRT6C, HTATIP2, MYMK, CHRND, ENPEP, ENPP6, SETMAR, TOMM22, SAAL1, DYNLT1, NBPF1, ATP5IF1, RHD, PRM1, NAA40, METTL17, KRTAP10-4, COG6, OR2AT4, PIGT, MSH4, IL1RN, TIGD2, ORC5, OR5AK2, GRB10, NPPC, SRSF7, RABIF, DOLPP1, RFPL3, PNP, OR52N4, PWP2, STK31, ARID3C, PPP1R27, RPA1, KIRREL2, AVPR1B, SSTR4, PRRX1, DZIP3, KCNK2, XKR4, NUP35, RBP5, ABCD3, CGRRF1, GOT1, TMEM182, NSUN6, PSMG1, CAV3, NKX6-3, C6orf52, GARIN3, CGB5, RFC3, BLOC1S1, CCDC188, CEACAM20, PCNT, PON3, EGR3, ELP3, LY86, HEATR6, FOXR1, KRTAP4-9, TSLP, OSM, RAB17, TMEM167B, RBFOX1, COQ6, GYS1, CLEC12B, MAGEC1, UBXN2B, ADSL, OR4F21, CRYGN, HADHB, THG1L, PHLDB1, TPO, LMCD1, TMPRSS11D, TTC32, STOML3, BBS4, TERF2IP, ZNF208, MAP4K4, CPNE8, CFAP107, RPL3, AQP9, TAS2R30, TM4SF1, PP2D1, FCN2, NAXD, PITRM1, ERCC3, PEX11B, PES1, APOL4, H3C2, CHI3L1, AGXT, CD300LF, ZNF98, ZNF267, FABP2, KLK12, PNN, OVCH2, GPR108, RAB41, PCDHB9, ERBB3, ZNF675, LIMCH1, WFDC9, ITLN1, SNRPF, SUPT16H, PRPF4, DEFA6, CLCN1, LIAS, GGT6, C6orf62, MRS2, ATF6, KCNRG, AFM, ANGPTL8, FSHR, CYB5R1, CYP4X1, RIC3, KBTBD12, MLLT10, DCAF8L1, MKRN1, PNLIPRP2, OR56B1, TP53I3, TTC21A, TMED1, CFAP58, VNN2, SNRNP48, KIF15, RPUSD3, GPNMB, CCDC198, SOX11, NUP43, IREB2, SAXO2, ZNF658, ADPRM, WNT16, CYP2B6, OR51L1, OR2B11, EXPH5, GINS2, KGD4, CYTL1, CREM, OR10A3, ICAM4, ZNF33A, EXOC7, NDUFB6, MCTP2, ZCCHC4, MT1X, SNX15, ASB9, KRTAP4-5, USP17L11, WASHC4, KRTAP10-6, ATPAF2, PRKACG, PCDHB12, LZTR1, OR10Q1, KIN, TMEM231, CHMP4C, DTNB, KMO, OR11L1, SPAG6, PCDHA3, HEMK2, OR5P3, FAM180A, CYP27B1, MADCAM1, CCDC28A, PLEC, ALG10B, RPL7L1, ALG10, SIT1, MED22, TREML4, TPTE2, ULBP2, CFAP91, XAF1, GORASP1, CEACAM18, NPHS1, IFNE, FDFT1, MYCT1, CDH2, MAX, HMGN3, OTOL1, LXN, FNTB, CSTF3, DHFR2, OR8H1, HDGFL1, METTL2B, ZNF676, DOCK8, PAEP, GPIHBP1, HAUS2, PDE4DIP, UPK1A, MAU2, CGB7, ORC6, AREL1, EPHB6, SLC35D4, POLG2, FCRL5, COPS4, COPZ1, ERN2, SNU13, ZNF417, DKKL1, LGR6, SLC12A6, ZNF135, CDKN1A, GCA, HS3ST3B1, OR1M1, BHMT, STPG3, GPATCH4, TSPAN13, NBPF8, PSMD13, OR51V1, KDM4C, ALOX5, IFNA13, DDI1, AIMP2, DBT, GUK1, MVD, SERHL2, SSR1, PRSS58, RUNDC1, H2AC13, CDCA7L, ATP5MC2, OR5B17, API5, OR2W3, EPB42, MCF2, SYT10, PRSS1, PGAM4, KRT9, ALOX5AP, CMTM1, USP7, CCDC97, VOPP1, VWA5B1, C1R, EXOSC7, TAGAP, TEX9, CCDC66, MUC4, ACAP1, WDR76, VPS4B, TATDN3, RBFA, NEMP1, SLC6A5, KIFBP, RSKR, SARM1, KCNK10, FANCD2, TSN, OGFOD1, SLC22A3, TYW2, YIPF3, RAPGEF6, ADAMTS13, DNA2, PTPRD, TLR4, LENEP, UGT2B7, RAD17, EEA1, RAD9A, SEC14L3, IL4, UPP2, DCTN4, TRMO, OR5AP2, PTMA, LAPTM5, OR6C65, ERV3-1, TMPRSS5, UGT3A1, ZNF439, UBXN11, PIH1D1, FAHD1, HSPBAP1, HDAC3, PHOSPHO2, ROBO4, TRIM77, FITM2, AURKB, NPHS2, ADH1A, SNRNP200, YAE1, COLEC10, PRPS1, BCKDHB, RPL35, DNAJC18, PDLIM2, RBBP9, CSHL1, PMM1, SLC35G4, CELF2, TRIML1, TBC1D22A, SEC13, ABCB8, PPIA, KRT10, UGT1A1, CNN1, SIRT3, MCPH1, LZTS2, SP100, AMACR, VPS50, DSCC1, CHL1, DPYSL3, AFG2B, ABR, CIITA, DBNL, AKR1C1, TRPM2, ARK2C, DNAJB7, IFITM5, OVOL3, EIF3H, OR4K15, OPA3, PSG1, PARP8, C5orf46, LRRC41, POLR1D, CST9, SYNE2, OR5D18, KAT14, TMEM179, NKAPL, OSCAR, ST8SIA4, ARSJ, MYLK, PAAF1, HSCB, MTO1, FDX2, MYG1, ZNF670, SGIP1, KRTAP4-8, ENPP7, PRKAA2, TRAM2, PIK3C3, DRC1, C11orf21, ZNF99, RNF8, SLC67A2, ZNF766, RPS16, KCNAB1, MPHOSPH10, SNORC, CCDC112, TLR8, CLRN1, TNFRSF10A, ZNF519, TRPT1, ARHGAP25, CMIP, MGP, KHDC4, MYOG, HNRNPA2B1, EDN2, HTRA4, COQ3, SNRPB, SIM1, SLC6A19, GGCX, LOC728392, MRPS15, OR8D2, SH3D19, TSPYL6, PPA1, UBA7, CD320, DYRK4, CCDC138, MMP27, DNAJC30, VEPH1, ZNF716, RORA, WBP1L, AFG2A, H3-4, RRM2B, LIMD1, TMC2, CREB3L3, POLR3B, ITPA, EBNA1BP2, PPWD1, SIPA1L1, PSMD1, RPL14, ZNF763, ADAMTS19, DHFR, OAZ3, GNG8, GCM2, NCAPG, SAMHD1, KRTAP10-2, PHF21B, HSD17B3, CAT, VPS13A, IFIT3, PRSS3, RBM43, SPATA17, DAP3, OTUB2, KIDINS220, PEX1, RNASE11, CRIPT, AQP3, MT1F, CTSE, FASTKD2, UNG, RCAN1, CNDP2, DSG3, ZNF724, KRT6B, PRKN, HNRNPM, TOR1B, SMAP2, RGR, CENPM, BCL2A1, NOP10, KRT12, MRPL45, ING2, RTL1, RIN1, RSL24D1, HOXB1, LMAN2L, MLX, SUMF2, CTNNA2, PRSS53, PLK4, PNPT1, RPS11, COX8A, FCER2, PCSK9, SLC29A4, THSD7B, NUS1, RPN1, CD46, CHCHD2, RNASE10, RGPD3, CNTROB, ALOX15, FAM117A, MSL1, FRG1, GON4L, ZNF256, KLHDC1, ZNF138, CCT2, RIDA, FAM221A, TDG, WDR4, OR56B4, KRTAP1-5, HDAC6, SPIB, GK2, CCDC86, RUNX1T1, CLEC4D, MED1, TMEM41A, DEFB131A, TTC5, MTFR1L, PANK4, SLC35G3, TUBB4B, FCAR, ANKRD2, PET100, WFDC5, NHLH2, ENOSF1, PTCRA, PPIE, PLVAP, CLEC11A, NAALAD2, RORC, CDC27, CD52, SRP9, KRT32, IFNA8, CHRNA10, FRMD3, TCIM, OR52W1, HOXB13, GTF2E1, KCTD14, XCL1, JAK2, PSMG2, OR4C11, SHH, IQCC, DYNLRB1, BBS2, ASAH2B, DNAJC27, ARL16, UCHL3, SLC60A2, MYOM2, HINT1, CRTC1, ST6GALNAC1, ENTR1, LTA4H, AKR1B1, UBE2V1, OR2T3, COQ5, LCN10, IFI27L2, RWDD2B, KIF2B, BMP15, C19orf33, PROK1, CLEC18B, BPIFA3, ZNF48, SDHAF2, KIAA1210, CXCL9, CLSTN3, DUS3L, C10orf53, NT5C1A, SLC38A6, PEBP4, CCDC171, PORCN, ELOF1, SGK1, RPL23, MTR, NR5A2, FUNDC1, BTG2, POPDC2, CHRNE, H1-3, VAMP8, SMAGP, TREX1, GPHRB, PMEPA1, XAGE3, CDC20B, TRAPPC4, PSTPIP2, SLC39A4, ADAM17, MRPL54, REP15, OR5M3, MRTO4, OR4K1, XKR6, LDB3, OR10J1, COL4A5, OR52A5, WDR5, COLQ, NODAL, ALKBH6, IL32, OR5T2, FCRLB, ZNF324B, PTPRCAP, SV2A, AARS2, HIKESHI, OR2T10, KIR2DS4, SOHLH2, SLC2A11, MRGPRX1, ZNF718, PTPRB, OR10P1, LRRC7, EPPIN, CEP89, CPSF2, CST4, INHA, PCARE, PIGH, ADAR, DEMA1, SIGLEC8, BUB1, MYL6, TNFRSF10D, LIX1, CILP2, OR2T12, RFX4, ATOX1, CYP2E1, ABCG1, RMDN2, MT4, HOXB2, CCDC88B, MATN4, ATG14, NLRP5, RAMP3, LILRA3, OR11H6, SCP2, DNAI1, CSKMT, PPIC, ADAMTS17, COMMD9, TATDN1, FAT3, SPINK4, OR7E24, OR4K13, PNLIPRP3, ACOT6, KRTAP5-10, GK5, KRTAP22-1, VAT1L, ZNF700, ERCC6, SIAH3, SLC1A7, PFKM, COA7, SAT1, HOXA1, POC5, FAM187B, ZNF705A, TNFRSF17, SOD2
Column: 12864_2020_7222_MOESM2_ESM.xlsx-CHS-Gene
Caption: Detection in Core-promoters” method, we obtained the core promoter sequences from a total of **2**  S2. Variants in each population

Genes (1888): CRB2, WLS, GTSF1L, RAB2A, OOEP, EXOSC8, CTRB1, ATP5F1A, NRBF2, TPI1, SERPINC1, PHC2, HSBP1, NUP43, GM2A, CIMIP2A, OR6C75, KCNJ18, SERPINB10, OR10Q1, SS18L1, SPDYA, C14orf39, MRM2, IFIT3, WDR36, DDX21, FAIM2, KRTAP22-1, DCTN4, SPMAP2, IL24, TRAPPC3, F7, MYNN, TRAPPC4, ZNF705A, NUP133, ARID3C, RGS3, TNFRSF17, ALG13, RPL18A, YAE1, STOML2, ZSCAN18, FBXL19, SERPINA1, CGGBP1, SOST, MCM8, ZNF836, UBA2, ADCYAP1, ZBP1, TM4SF18, MRS2, LRRC18, PSMG1, CALR, CYB5A, WFDC5, SGK2, PNPLA8, SREBF1, THBD, PCDHA12, WBP2NL, LYRM2, BICD1, FASLG, NUDT1, TSC2, ABCC11, POM121L12, RFX4, KRTAP1-1, ZNF431, CLSPN, DYNLT2, OR8U3, OR5I1, FAM180A, PIGH, TGIF2LX, NUDT15, FNTB, PRSS3, HOXB2, NOC3L, PSMC1, PTPDC1, MT1G, OR13F1, HTR3E, COX19, SLC35G4, ENDOU, TATDN1, ATP6V1B1, LAPTM5, PSTPIP2, AWAT1, IL4, XAGE3, DDX5, RARS1, DDX49, RTRAF, RAPGEF6, OR5H2, GTPBP8, EHHADH, PPP4R2, SCGB1D1, OPA3, RWDD2B, UFSP2, FBL, MT2A, TRIM64C, MOV10L1, MT1X, EFCAB12, CCDC138, AP4B1, ANKRD55, PSMB2, OR5B2, CHERP, CXCL10, MRPL18, OAZ3, HEMK2, PPP1R36, DMPK, CSNK2A3, HOXB13, EFHC1, XRCC5, RPL23, CFHR3, RPS27A, MAPK11, C17orf78, LOC728392, C19orf33, NT5C1A, LIF, POLR1D, CD3G, AFG1L, CSTF3, HLA-DQB1, PGAM2, TUBB4B, LRRC70, CROCC, SNAI3, CATSPER3, CD48, MSH2, CCDC12, CPA6, CCL5, NDUFA12, LRRC52, PIP4P2, KRTAP21-2, U2AF1, OR1M1, IFNA2, POLG2, SOAT2, RXYLT1, RWDD3, GOLGA6L22, RNASEH1, KRT5, OR7G3, UEVLD, EFCAB7, KRTAP10-5, ZNF560, SOS1, GATC, CCDC88B, FOXR1, PTPRCAP, MYOC, NUDT21, EIF3F, C1orf105, ABR, PPP5C, PLCE1, H4C16, SAMD12, UGT3A1, NR5A2, FBXO24, MUC19, TBX4, GGTLC2, CPLX4, SUCLA2, SMARCD3, IQCC, OR5D18, P3H1, CASS4, DNAI4, DTWD2, PHYHIPL, MSH3, PSAPL1, KRT6C, BATF2, TOP6BL, OR10S1, NHLH2, PGK2, TMC4, RBM14, TYW1, SLC24A5, JAK2, GLRX3, RAB13, CTBS, LINGO4, TAS2R13, RBFOX1, ZNF132, MMRN1, PCLAF, UBE2K, DMKN, MED8, KARS1, PDE4DIP, NBR1, ITIH3, KDSR, EPSTI1, NFRKB, CAVIN4, NR1I2, BTNL3, RRP12, OR10A3, RNASE2, CYB561A3, ATP6V1E1, HSD17B3, TECTB, ELP5, KITLG, NPVF, CD36, RGS5, NEGR1, NAPB, C8B, SAMD4A, TFF1, NAA11, KRTAP10-11, H1-3, SPRYD3, RXFP1, TAS2R46, BBS4, ZNF675, FCN1, PCDHGB6, THG1L, ANKRD37, EDF1, OR5H6, KIF14, UFL1, PLCZ1, STAB1, TUBA3C, ABI2, AHSP, FKBP1B, CLEC18B, MDP1, ARFGAP1, NOM1, RPS27L, HILPDA, KBTBD12, PUS7, TRPM4, SPNS3, KIF15, DYRK4, OTOA, ZNF100, PNLIPRP3, PARP8, PSMA6, ASB9, TCF7, TAL1, NPIPB8, PGK1, DBX1, MUC3A, TCL1A, COLQ, LGALS9B, KRT8, XAGE5, SHCBP1L, ZNF451, CENPK, BSG, DHX36, SIRT2, SUGT1, AMN, TEX29, NEURL2, ERV3-1, KRTAP2-3, CEP20, C4orf51, BARHL2, REP15, CBR4, HNRNPA2B1, CFH, ARCN1, PCDHB12, KRTAP9-4, TREML4, KIR2DS4, CENPM, KIAA0930, TAF1, ZNF804A, CYP2S1, NAV3, OR2AT4, PDHA2, SFXN5, CEACAM7, ZBTB42, CEP126, OR8B2, PPP2R1B, UPP2, MOCS1, PLA2G4F, SCAPER, OR5B3, UGP2, ZNF138, FCGRT, DNAJB7, ECH1, KCNK2, GUCY2C, TRAPPC1, HSPB6, RCVRN, SNRNP200, MFSD11, SIGLEC10, SYT11, H4C1, SUPT4H1, GABRE, GPR156, ACVR2A, ELP3, RPL3L, SLC12A4, KCTD14, PIP4K2C, GGA3, GRIA1, UBR2, FAH, FDX2, MRPS15, CPED1, STC1, OR6C74, GATD3, LRIT2, TMEM176B, BPIFA3, C12orf71, INTS4, SH2D3C, SEC23IP, KRTDAP, PDCD6IP, XRCC2, GCFC2, C18orf32, RYR1, EEA1, GFM2, MPRIP, OR6T1, GRPEL1, SNAPC3, WDR5, PPA1, RACK1, TRIT1, MIP, AQP3, RSPH1, POMP, MCF2, PLEKHG1, RGS4, KMO, RBM19, CCNO, LCN9, IFNAR1, CAPS2, GJB4, HAS1, PUM3, H1-2, ZNF735, PLEKHA5, CHP1, LCMT1, STMP1, KRT3, CYTL1, ZNF763, OR4K1, ZKSCAN5, TFF2, ZNF500, IL12RB1, ETFB, PTPRH, ALOXE3, NODAL, DNAH3, NR4A2, CRTC1, CSMD3, PPP1R8, NKAIN2, TMEM254, GYPA, CCT2, STARD5, SRPK2, SRSF3, UMPS, ESS2, OR8B3, OR5B17, MVD, ODAM, PDGFB, OR52W1, DDX4, CHAC2, FBXO4, PIH1D1, ADAM2, RPUSD3, ZNF596, SLC25A4, NDUFS2, ZNF799, ABCD4, TAS2R30, EVI5L, RPS6KA1, LYPD5, INAFM1, EXOG, COPS3, THNSL2, HRH4, TUBA3D, MZT1, CNDP1, RDM1, CYTH4, UFM1, TMC3, SMG8, KRTAP5-5, PRKAG3, PRAF2, SPATA31A1, PODN, KCNH6, SF3B2, PLK4, ALG10B, IDE, IL2RA, KIF2B, SNAP47, SPATA4, IRS4, PTPN1, GTF3C6, TCN2, BLOC1S2, CDK14, AKR1B1, CCN6, IDO2, RNF8, GUCA1B, RGS16, AMPD2, EVL, NOP53, CHIT1, OR6K6, SH3PXD2A, PGM2, SLURP1, TUBB2A, FDXR, OR11L1, CHCHD2, ETV4, CLEC11A, ZNF658, SLC25A32, ACHE, MAP3K7CL, PWP2, SCGB2A2, ALOX5, MYL1, UGT1A1, EIF3H, JAGN1, RABIF, TTC21A, CFAP58, FRMPD2, FAM229B, PANK4, HMX3, SPCS3, ZNF157, CCM2, CDCP1, EPX, SYNE2, OR52N1, OR5M9, GTPBP4, FAM76B, ATPAF2, TG, CWF19L2, CISD2, PNPLA6, KRT18, ADAMTS20, OR4K13, HJURP, BPI, UFD1, ELP2, IGFBP6, PSG7, PCDHA5, PDLIM2, AFG2B, OR5AU1, PCDHGA12, FXYD7, MRPL51, NDUFB4, KRTAP9-8, IL3, TVP23B, GAS2L2, FBN3, KRTAP4-7, CCDC107, PSMB7, RASA1, POPDC2, SLC7A2, OLFM4, SETD6, CKM, LIMCH1, CTC1, BLOC1S1, VPREB3, USB1, OR2W3, GINS1, INHBC, SACK1C, SLC38A6, STAM, BTNL8, SMAP2, KLC4, ARL8B, AKR1C8, CERT1, TTLL2, SH3KBP1, GK5, ATP5MF, IL32, SLC39A4, PTPRD, OR52M1, HLA-DRB5, ADIRF, ORMDL2, ERBB3, LMTK1, CXorf38, XRCC4, ABLIM1, FGF14, PDCD11, CLEC3A, UBA5, CD209, HSP90AA1, MYL6, TMEM141, ATP4A, PTGDR, CTNNA2, KEL, CYP3A43, MYLIP, VPS37B, PDK3, PMM1, RAB6C, CDK7, CACFD1, MRPL30, PSMC4, RFC3, FSTL1, FKBP3, CLEC12B, CDH26, ROBO4, MBL2, PCYOX1, WFDC13, LDHAL6B, TXN2, RETREG2, ZNF57, CCNH, MAB21L1, SERPINF2, OASL, MAGED2, CDC50B, RPS25, COG2, EMC2, PLA2G4E, PRPF31, OR52K2, FAM221A, GLYATL1, ITGAE, H2BW1, TBPL2, GALT, OR6C65, MT1B, MTO1, ZWINT, MLLT3, RFX3, NUP54, LIAS, DPH1, SSR3, XPC, ADAMTS17, B9D1, PRTN3, COMMD8, TIMM21, TRPA1, UTP3, COMMD6, PAX4, CPPED1, AURKC, CCL16, IRAK2, PIGK, BBS7, RFPL3, MTHFD2, OR5K1, HSPBAP1, TRIM6-TRIM34, BAGE, SAMD15, CD163, GET1, ADA2, UTP6, ZSWIM2, NKX6-3, KRTAP10-2, COXFA4, CCDC188, WDR4, FTO, PSMC5, KRTAP2-4, SNAP29, GGA1, GLIPR1L2, TMIGD2, PCDHA1, UQCC1, TBC1D32, LHPP, OR10T2, TMEM247, ABHD10, OR6J1, UPK1A, CGB7, TPTE2, SCGB1C2, MCCC1, FOXD3, ZMPSTE24, RIPPLY1, PEX3, CCDC180, OR52E6, SPAG6, GSTK1, NETO1, OCEL1, ZNF417, TRIM42, H2BC3, GRIA2, PPME1, TMEM190, PRDM1, RDH11, TEX10, NPC1L1, LGALS9C, PRAMEF1, OR56B4, SEC22C, KRT12, PAQR5, SNRNP48, ZNF823, MYO1F, TRPC1, RCAN1, CXCR5, RLIG1, DOLK, TMEM82, RIT1, CD24, VPS50, ARPP19, SGK1, EPHB6, ZNF692, CD247, BTLA, METTL2A, GLOD5, BAIAP2, SP100, CD27, ENTR1, CHRNA10, UBXN11, KRT6A, VPS26A, TAS2R42, GPR25, LYPLAL1, NPIPB9, ZNF548, OR4A5, GYS1, RIPPLY2, CPM, SLC6A18, SNRPG, SENP7, CCDC87, STPG2, IFT38, HBS1L, LRP12, ZNHIT6, RBM48, GTF2F2, PID1, H3-4, C6orf52, DZIP3, HOXB1, C18orf21, KLK4, DCTN3, FANCL, EIPR1, ARHGDIB, GCM2, MTMR11, RPL12, FITM2, KRT77, CDC20B, CPA3, GPATCH4, TRAPPC2L, C3orf18, C8orf76, MRPL58, PFKM, MDN1, ZBTB41, CFHR4, TEDDM1, YJU2, ZNF785, CABCOCO1, OR8A1, CCDC28A, CDC123, PSAP, EDEM2, SLC6A5, CAPN9, ICA1L, ADAM30, KRT37, CRIPT, COL4A6, GRM1, KCNJ3, SOX30, PADI1, TCIM, CHL1, DGCR6L, DEFA6, H4C4, KCNH1, TLE5, EFCAB11, CAPNS1, PYDC2, GRHPR, PPAT, HTR3C, ALOX15B, SWAP70, C2CD5, GRID2, SLC3A1, ENOSF1, OR5W2, ACOT13, PAK1IP1, PPP1R13L, GCAT, EIF5B, VPS13A, AK3, CST1, ECT2, ENPP6, ATP5PO, NPHS1, FRMD3, PPCDC, SDC4, PGA3, NIBAN1, TRIM2, CHADL, QRSL1, FAT3, SLC61A1, CDC25B, ZSCAN5B, MRPL53, IFNE, PHB1, RPL35, HSD17B2, MAGOH, OR9G9, APOBEC3H, ZNF680, ADAM9, COL24A1, SCPEP1, METAP2, GADD45G, AREL1, FGA, ETFRF1, HDC, ANKRD30BL, FGFRL1, OR1N1, EIF3K, TSPAN16, SCN11A, TIGD1, UBE2C, CHD4, CPSF2, ZFP30, KCNK7, CHMP4A, MOB3C, ACOX1, MPZL2, OR8D2, RPP40, CD320, POLB, FUNDC1, PPIAL4G, KHDC1L, RAB17, PLEKHG4B, SPDYE3, LGR6, RPL37, PSG1, RESP18, CCDC89, PLPP2, KIN, PUM2, OR6N1, WIPI1, IGFALS, DHRS1, PRAM1, INHA, RPL14, C12orf57, COPG1, LILRA1, FGD6, PLG, CCT8, SUMF2, PCGF1, SLC5A1, TAF15, IMPDH2, CDCA7L, MUC16, ZNF43, CYP4A22, CDYL2, TAS2R38, MATN1, FARSB, VN1R2, ACSBG1, RPL13A, UPB1, ADAM17, ATG12, ZNF14, SAMM50, REG1A, GABRR2, SLC28A3, NUTM2G, KRT74, RGL3, RNASE6, SLC35G6, C11orf21, CFAP46, SDK1, ZNF423, GUCA2B, SCP2, PES1, OR2T27, CHRDL2, ZBTB3, NUCKS1, SYNE3, GNGT2, IL40, MOCS3, DIO3, DAZAP2, ACRBP, RPL39, PRP4K, GHRHR, TBXAS1, ZNF772, IL10RA, BLOC1S6, LCK, MPC2, CR2, PLAUR, OPN4, CNTN1, UGT1A9, BTN1A1, CCDC66, TAF2, DUSP26, TIMD4, KRTAP17-1, FN3KRP, FANK1, OR10A5, MATN4, CUX1, MSH4, CHURC1-FNTB, ZCCHC10, KAT5, ZSWIM1, FABP5, FANCD2, ACAT1, GPR37L1, PROZ, MST1, C10orf62, CHMP4C, GALNT16, CELA1, SGCE, EFL1, ZFP36, PLB1, STK31, ADGRG1, TMEM179, WDR74, PRSS1, HNF4A, NCAPG, BNIP1, EIF3L, BBS1, NME6, LOXHD1, IFI27L2, KLHDC1, CPNE5, API5, CHRNE, H4C6, OSBPL1A, RIOK3, GPNMB, KRT31, KRT39, LMAN2L, CLCN1, CGB5, AHCTF1, TBX10, OR5AK2, OR2T8, TAGAP, INTS7, EZR, LRPAP1, MYOM2, TRMO, TYROBP, OR7G2, HOGA1, RPL19, GGCX, CD52, NELL2, ZNF670, NANP, RNF186, PPM1A, NCR1, FES, ZNF589, FRMD1, OR2T1, PCNT, NIFK, GPLD1, TPH2, PON1, VPS36, SLITRK2, TPSG1, RNASE11, LIMD1, PNPT1, PACC1, CELF2, PTDSS1, CST4, NDUFB1, MTUS2, ADSL, CLPS, ZFAND1, UQCR11, NTMT1, COLEC10, C1GALT1C1L, NDUFAF8, HIC1, SOD2, PPP1R7, PLCXD3, FUS, H3C8, PON3, TSPAN13, GINS3, NOL10, PYROXD1, RAD51AP1, KRTAP12-4, CD300LF, FARSA, PDRG1, RABGEF1, NCR2, H3C2, UBL3, RAB6D, PGAM4, PRRX1, SMTN, TTC14, DSG4, SEMA3A, RIPK3, CD5, TRUB2, UQCRB, PIK3C3, TMEM128, FBXO7, CST9, IL25, SPATS2L, SVIP, TXLNB, SRARP, DEFB1, SPACA7, EXOSC7, C4orf46, PDCD2L, HSD17B7, DDX10, H2AC13, CASP2, PSMG2, PPWD1, ZNF718, NIP7, TRIM64B, TNFSF14, GRID2IP, DMC1, SIRPD, AGXT, ZNF107, TTC5, OR52H1, MRPL40, COL11A1, ZNF98, ZNF529, RETN, NAALAD2, ANAPC7, NCF2, POGLUT1, CCDC144A, EIF4G1, NRG1, OCM, CHRNA9, SLC6A20, EIF2D, PCDHGB2, PPFIA2, RUNX1T1, PET100, PEX1, OR51B6, TRDMT1, TSPAN15, RAET1E, OR2B11, TBC1D22A, SPINK6, TAF5, BCAS1, ASH2L, CAPG, PSMD1, BTD, FCGR3B, RRP1, SLC47A1, SLC51A, NAA40, POU5F1B, KRTAP2-2, OR2AE1, RPS28, PEX11B, GTF2E1, OR2B6, ACTR8, WASHC2A, CEP89, TMPRSS3, MC5R, VAT1L, CLSTN3, ITLN1, ALPP, PHYHD1, SNAI2, TNPO3, NGRN, NPFF, MRTO4, HSPD1, HTATIP2, POC5, CIMIP2C, PSMD6, OR4N4, CENATAC, EPS15, GLO1, SCGB1A1, MASP1, CFAP61, RBM43, RADX, EGR3, LNX1, KIR2DL1, EMP3, TAS2R43, MRPL2, PTCHD3, TRMT61B, ARL6IP5, OR5P3, TAS2R5, CAT, FSHR, PPIC, LZTS2, CES1, HDGF, CEL, PDE1A, POFUT1, INSC, PNP, ANGEL2, LIPH, TGM6, LYPD2, MPHOSPH10, GPD1L, ANXA13, MOBP, LRTM1, ASPDH, TMEM156, STXBP3, OR5P2, SCAMP2, OR51I1, CYB5D2, TNFAIP6, ITGA10, MND1, PCDHB6, SLC9A8, STK32C, CDK5RAP3, CKS2, WNT8B, HMCN2, MMP13, OPALIN, DCAF8L1, ATP2C1, ABCF3, KRTAP4-6, ZNF682, PTRH1, TSLP, TSACC, FKBP7, SLC2A11, RPP38, UPF3B, PCYT1B, WDR75, HNRNPCL3, MYBPC1, NPSR1, TM4SF20, FRG1, PDE1B, PILRA, ATP1A4, H2BC1, MCF2L, OR5T3, KRTAP5-10, AGAP5, LXN, CLEC4D, FBN2, IFNGR1, LRRIQ4, PDE6C, HDAC3, CHRNA1, PRKCA, PDZK1IP1, ANO3, HSD11B1, ABCG1, SNRPF, SPINK14, ADAMTSL2, BET1L, CYB561D1, COMMD9, IL20RB, ACADVL, APOA1, ISL2, RHCE, LRRC69, MED28, FDFT1, NADSYN1, LSP1, ZNF730, GCSAML, CCKAR, TADA1, KIAA1210, EIF1AY, SLC35F6, WBP1L, MAX, ZNF8, KRTAP10-6, NPHP1, TRIM64, GRIN3B, FTCD, PCNP, APMAP, EPPIN, MYBBP1A, VPS53, PSG6, UBA7, NIPAL1, FABP2, IREB2, SEL1L2, PPID, RETSAT, PDE4D, LAIR2, GFRA4, BTC, RBP4, CCDC59, LTN1, CRYGN, SLX9, IKZF3, ASB10, CYB5R1, PLVAP, PARP9, UBA6, MOV10, PPP1R12B, NOC2L, FBXO11, NVL, TNFSF8, RAB8A, NEIL3, RTF2, DCAF13, TBC1D13, KIF4B, CHD3, AIPL1, GINS2, OVCH2, TMEM179B, TSPAN2, TMEM170B, ADAMTS19, RAB36, DPH3, NKG7, SOFU1, MRO, SMC5, NUP58, CHCHD5, SRP9, POLR2L, AQP12A, DNTTIP2, MXRA8, OR2AG1, C1QTNF6, KRTAP26-1, GABRB3, SPRYD4, TM2D3, ILDR2, H4C3, ALG10, CYP2B6, GARIN1B, CNIH4, ALDH8A1, CST2, GPR146, SPA17, KRTAP10-4, PPP2R3A, RRP15, KRTAP4-8, EIF3A, SHH, GPRC5D, SFR1, NDUFA9, CMIP, POLR2J3, NPPB, DNAI1, APOBEC3B, TMPRSS6, CPZ, KRTAP5-3, COX7A2, C1QTNF5, CFAP96, PTGES, BORCS6, ZNF136, SFT2D1, SAAL1, TOR1B, PLEKHN1, GBA1, A1BG, CRLF3, EEF1E1, MLST8, HGF, PIWIL4, OR10K1, LAMTOR4, VNN2, PRSS41, ULBP2, KRTAP19-2, CLEC1A, HINT1, DKKL1, KCNT1, ZNG1B, CREM, COA8, CST7, TYW2, CEACAM1, SPTLC3, CCDC8, RPL3, MRPS9, SAMHD1, PCDHA3, SLC13A5, CCDC97, PRR5L, TGFA, EPDR1, MAK, PPIG, GNLY, ADGRG7, ADGRE2, FPGT-TNNI3K, SNRNP25, C8G, ZFYVE19, PRPS1, RIC3, SNRPD2, DSE, OR2T4, LRMDA, MAGOHB, NXNL1, SRSF7, KRT17, CLCNKB, GGT6, ERCC4, HMBS, CCDC9B, POLD1, GPHRB, MRGPRX1, HAGHL, OR2A12, DSG3, CHRND, RPL27A, CFAP107, SIMC1, H1-10, IGSF11, CDRT15, TAS2R16, DAPL1, RPS26, RAD18, MRPS18A, ZNF587, CLPB, ORC6, RPLP1, UBE2F, RIT2, MPHOSPH6, AGFG2, BDNF, TRMT1L, RPEL1, SYN3, SYPL1, GOSR2, MUC4, ASPA, CD28, CEACAM18, EXOC8, GTF3C4, DEPTOR, DGUOK, ZNF99, NUDT4, GABRR1, OR51G1, ABCG8, IGHMBP2, AKR7L, CHAD, PNLIP, ASB16, MYLK2, AASDHPPT, H1-8, GLOD4, TUBB8, TMED6, PITRM1, PRSS57, GALK2, VPS4B, HIF3A, CDK16, MRPL16, FAHD1, RHOT1, CAPZA2, ZNF724, SNRPB, OR7E24, CYP2E1, ARMC12, CD96, IFITM5, APRT, NARS1, LYSMD1, MUTYH, TNFRSF10A, TOMM34, ATP6V0D2, SIRAL1, C18orf54, PIGT, KLHDC7B, HOXD10, C6orf118, RIDA, GNL2, DTX2, TOMM22, MUCL1, AOC1, SNX1, ZC2HC1B, DMBX1, ERCC6L, CDC27, S100A5, FBXO22, MX2, SHKBP1, SEC13, HMGB4, TRAIP, NDUFA3, MCTP2, CFTR, PCSK9, ARHGEF33, ERICH1, GGTLC1, ZNF256, OR4Q3, NPPC, GNG10, TERF2IP, SOHLH2, AGMO, POLR3B, LIMK2, TNMD, TMC2, EPC1, ZNF721, HOXB7, BRF2, BCL7B, BCL2A1, TAS2R31, PGRMC1, DGKI, OVOL3, NTS, CDKN3, FCER2, OR6N2, OR2T12, OXNAD1, NIBAN3, TRPM2, THUMPD2, H1-6, ZNF141, PSMC3, PSG11, PAX6, CFAP418, CTSA, TIGD2, CASQ2, RGPD3, ACTR3, SNCG, FAM209A, KRTAP9-9, REM2, GPATCH3, TNFSF15, PHAX, NCOR1, FCAR, ATG14, MAP1LC3C, DPPA5, ERCC3, UCMA, CAMTA2, OPN5, SLC60A2, TTC21B, STKLD1, CER1, LDB3, CDC14C, CDH2, HELB, SKP2, HGS, SPDYE4, DBNL, NEMP1, NAXD, IFIT1, DMAC2, OR2T3, ABI1, DUSP23, KLHL40, F5, DGCR2, WASHC2C, DNALI1, ABHD5, ARPC2, NCAPH, GALNT1, IL17B, TP53I3, SPRR2B, MMP20, OR4C11, ACOT8, DHX15, MYL4, KRTAP11-1, XCL1, MCPH1, MYL2, CABP5, CFAP95, DNAJC3, ZNF700, ITPA, PCNX3, WFDC6, MTERF4, NRAP, NBPF8, ADAMTS10, KLHL7, RSPH6A, METTL13, DRC2, TMEM161A, PGC, NPR2, BMP15, C15orf40, OR2C1, KRTAP4-12, ZNF236, RIGI, CFAP91, OLFM2, SNX33, SSR4, KRTAP6-3, GLRX2, RHBG, RPL7, H2BC11, GCA, PGAP3, SMYD4, NRN1L, CGRRF1, SPATA17, AMBP, SLC14A2, CRNKL1, COQ6, TRPV4, CYP2D7, DERL3, BTG2, NBL1, RBM41, SLC45A2, RAD51C, MIS12, KNDC1, LOX, TAF9B, OR10H2, GORASP1, PHF21B, POLR1A, PITPNB, PMS2, MED1, POLR2B, OR1J1, SPINK5, FCRL5, SNORC, VAMP8, PSMD12, METTL21C, RPS24, H2AC25, TEX9, HYPK, GRIA4, MTNAP1, PLIN1, POLI, RPL10L, OR51G2, UGGT1, PDPN, CAV1, TTC22, XCL2, NSD2, GAP43, KRTAP10-3, CENPS, KLHL4, H2AC4, YIPF3, RPS16, GOT1, DDIT4, SPAG5, DEGS1, LRRC7, PLLP, CXCL17, ABITRAM, OR10A6, IER3IP1, OR1S2, SRPRA, H1-5, FAM170B, PKP3, APIP, WDR59
Column: 12864_2020_7222_MOESM2_ESM.xlsx-CDX-Gene
Caption: Detection in Core-promoters” method, we obtained the core promoter sequences from a total of **2**  S2. Variants in each population

Paper: PMC7706239 (part 4 of 6)
